Paper: PMC13617904
Gene lists read by software from the paper's tables and supplementary files (Rummagene). Names were converted to human gene symbols, whatever the organism studied; row order is not kept.

Column: v1.xml-Table_1-Name
Genes (13): ITGB1, SPP1, IL2, TNF, BCL2, AGT, IL6, CXCL8, CASP1, PTPRC, CDH1, TNFSF11, IL1B

Column: 44342_2026_79_MOESM3_ESM.xlsx-Biomarkers_from_papers-IL6
Genes (109): MMP8, IL10, TRADD, PIP4K2A, ALPL, PLBD1, SLC13A4, PRKDC, FLOT2, ACP5, CCDC25, MAT2A, SRSF11, LYPLA1, DNAJB1, SERPINB10, PTGR1, AMY2A, PADI4, PRDX5, HNRNPA1, S100A9, DARS1, RPL11, UFM1, ARL10, HBB, IL1RN, TNRC18, TYMP, GFPT1, IL4, COPB1, INF2, AKR7A3, F12, CDH1, PABPC1, DSPP, DIAPH1, IL7, EPS8L2, CRK, SERPINB6, IFNG, CD5L, SLC25A3, PTBP1, UFD1, SPTBN1, YWHAH, PYDC1, PRPH, XRCC6, TBX19, IL1B, GLRX, IL2, CNFN, CEMP1, CASP1, MYO1D, ICAM1, LAMA2, SPTBN2, ITGB1, IL5, CSF2, IL6, LMNB1, APOH, PCOLCE, ACO1, TMSB4X, RAB10, HLA-A, TMEM43, KCTD18, ATP1B3, TAGLN2, RUVBL2, TNFSF11, AGT, AKR1B1, RAB1B, PTPRC, TNF, CFH, RAB2B, CXCL8, IL13, ANXA10, FBP1, KRT24, DMP1, AZGP1, CRYAB, BOLA2, GBP4, VTN, UBE2K, HSPA1A, ETHE1, JCHAIN, TNFRSF11B, GOT1, PSMA6, DSG1, CNN2

Column: 44342_2026_79_MOESM3_ESM.xlsx-DisGiNET_Biomarkers-TNF
Genes (39): ARLN, TNFSF11, OPRM1, CALCR, ARG1, CSF2, CHRNA4, SMIM10L2B, TNFRSF11A, ADA2, SPP1, HMGB1, MT-CO2, HEBP1, TNFRSF11B, IL1B, IL4, TNFRSF1A, IL6, CALCA, IL1RN, IFNG, BMP2, FAM20A, IRF8, SLURP1, PTGS2, P2RX7, IL1A, MT-CO1, PTGS1, NLN, OPN4, SMIM10L2A, BCL2, GH1, KRT14, S100A7, IL10

Column: 44342_2026_79_MOESM3_ESM.xlsx-Integrated_Markers-ACO1
Genes (138): MT-CO1, PRDX5, PLBD1, PSMA6, OPRM1, DSG1, TYMP, BST1, ANXA10, S100A7, XRCC6, AGT, NLN, JCHAIN, PYDC1, PADI4, KRT24, F12, HEBP1, CD5L, DIAPH1, ITGB1, SERPINB10, DSPP, BOLA2, GOT1, ARG1, ETHE1, MT-CO2, RAB10, OPN4, APOH, UFD1, HSPA1A, SPP1, AMY2A, IL2, IL13, IRF8, CXCL8, AKR7A3, PRKDC, MAT2A, CHRNA4, SLC13A4, ARL10, ADA2, INF2, CEMP1, CNFN, CDH1, ATP1B3, HMGB1, P2RX7, HLA-A, VTN, CASP1, BCL2, IL10, ICAM1, AZGP1, FAM20A, DARS1, TNF, ACP5, PIP4K2A, TRADD, GH1, FBP1, TMSB4X, KCTD18, GLRX, SMIM10L2A, IL6, PRPH, PABPC1, CNN2, GFPT1, TNFSF11, ALPL, UBE2K, PTGR1, KRT14, SPTBN1, CSF2, LMNB1, IL1B, PTPRC, MMP8, IL4, PTBP1, IL7, IL1RN, HNRNPA1, SLC25A3, CALCA, SMIM10L2B, TNFRSF1A, LAMA2, IL5, SPTBN2, YWHAH, COPB1, TNFRSF11A, BMP2, S100A9, LYPLA1, CALCR, RAB2B, MYO1D, TNRC18, EPS8L2, GBP4, IFNG, ARLN, PCOLCE, RUVBL2, UFM1, SRSF11, TNFRSF11B, DNAJB1, CRK, CRYAB, HBB, RPL11, TMEM43, AKR1B1, PTGS2, DMP1, TAGLN2, SERPINB6, CCDC25, RAB1B, CFH, SLURP1, FLOT2, TBX19, PTGS1

Column: 44342_2026_79_MOESM4_ESM.docx-0-TF
Genes (12): CBFB, POU3F1, TFAP2A, GATA5, MAX, GATA3, BDP1, CNOT4, IRF4, ZBTB7B, TFAP2C, RUNX1
